Source: Rummagene, which extracts columns of genes from supplementary tables. Genes are given as human symbols even where the study used another organism, and not in the table's order.

Genes (31): ADORA2A BTLA CCL13 CEACAM1 CGAS CSPG4 CXCL10 FAS FOXP3 HMGB1 HPSE IL12B IL2RA IL6 IL7 ITGAE MMP12 MMP9 MS4A1 MUC1 NT5E PLAU SERPINE1 TBK1 TGFBR2 TGFBR3 TLR4 TNFRSF18 TNFRSF9 TNFSF18 VSIR
Column: cancers-11-01145.nxml--Unnamed_0
Caption: samples with nonpathological samples through the DeSeq2 algorithm. We detected 31/95 genes significantly deregulated (**Table 1**)  Significantly deregulated genes in the tumor/normal comparisonC10orf54TGFBR3IL6PLAUMMP12TNFRSF9ADORA2AIL2RAFOXP3NT5EMUC1TNFRSF18TNFSF18MMP9HPSEIL12BCSPG4CEACAM1TGFBR2ITGAEBTLATLR4TBK1IL7FASCXCL10MS4A1HMGB1MB21D1SERPINE1CCL13

Paper: PMC6721568
